Paper: PMC11217436
Source: Rummagene, which extracts columns of genes from supplementary tables. Genes are given as human symbols even where the study used another organism, and not in the table's order.

Column: 44318_2024_121_MOESM4_ESM.xlsx-MMC_proteins_complexes-Orthologue_ensembl_ID
Genes (2076): AACS AAK1 AARS1 AARSD1 AATF ABCC5 ABCE1 ABCF1 ABCF2 ABCF2-H2BK1 ABCF3 ABHD4 ABHD5 ABI1 ABT1 ACAA2 ACACA ACADSB ACADVL ACAT2 ACIN1 ACLY ACOX1 ACSL4 ACTA2 ACTB ACTL6A ACTN1 ACTN4 ACTR10 ACTR1B ACTR2 ACTR3 ACTR8 ADAMTS1 ADAMTS5 ADD1 ADD3 ADH5 ADRM1 ADSS2 AEBP1 AEBP2 AFAP1 AFDN AFF4 AFG2A AGA AGO2 AGO3 AHCTF1 AHCYL1 AHCYL2 AIMP1 AIMP2 AIP AK5 AKAP10 AKAP12 AKIRIN2 AKR1B1 ALAD ALDH18A1 ALDH2 ALDH3B1 ALDH6A1 ALDH7A1 ALDOA AMBRA1 AMDHD2 AMOT AMOTL2 ANAPC1 ANAPC10 ANAPC16 ANAPC2 ANAPC4 ANAPC7 ANGPT4 ANK3 ANKIB1 ANKLE2 ANKRD17 ANLN ANXA1 ANXA2 ANXA5 ANXA6 ANXA7 ANXA8 ANXA8L1 AP1G2 AP2A1 AP2A2 AP2B1 AP2M1 AP3B1 AP3D1 APEH API5 APLP2 APP APPBP2 APRT APTX AQR ARAF ARCN1 ARF3 ARF4 ARFGAP1 ARFGAP2 ARFGAP3 ARFGEF1 ARHGAP1 ARHGAP10 ARHGAP29 ARHGAP32 ARHGAP35 ARHGDIA ARHGEF1 ARHGEF12 ARHGEF17 ARHGEF18 ARHGEF2 ARHGEF40 ARHGEF5 ARHGEF7 ARID1A ARID2 ARL6IP1 ARL6IP5 ARMC8 ARMCX2 ARPC1B ARPC2 ARPC3 ARPC4 ARPC5L ASAH1 ASAP1 ASCC2 ASCC3 ASF1A ASH1L ASH2L ASPSCR1 ATF7IP ATG2A ATG5 ATIC ATN1 ATP1A1 ATP1B3 ATP5F1A ATP5F1B ATP5F1C ATP5PO ATP6V1D ATP6V1E1 ATP6V1G1 ATP6V1H ATXN10 AURKA B2M BAG3 BAG6 BAIAP2 BAIAP2L1 BAZ1B BBX BCAP31 BCAS2 BCKDK BCL7C BCLAF1 BCR BGN BICC1 BICD2 BIN1 BIN3 BIRC6 BLOC1S1 BLTP3B BLVRB BMP1 BMPER BOD1L1 BRD2 BRD4 BRD9 BRIX1 BRMS1L BTBD1 BTBD10 BTG3 BUB3 BUD31 BYSL BZW1 C11orf58 C11orf68 C12orf57 C3 C8orf33 CAB39 CAD CALM1 CALM2 CALM3 CALR CAMK2G CAMSAP2 CAND1 CAP1 CAPRIN1 CAPRIN2 CAPZA2 CAPZB CARM1 CARS1 CASP3 CAST CAVIN1 CAVIN2 CAVIN3 CBLL1 CBR4 CBX4 CBX6 CC2D1A CC2D1B CC2D2A CCAR1 CCAR2 CCDC102A CCDC50 CCDC80 CCDC86 CCDC93 CCDC97 CCL7 CCN1 CCN2 CCN3 CCND1 CCND2 CCND3 CCT2 CCT3 CCT4 CCT5 CCT7 CCT8 CD14 CD276 CD2AP CD2BP2 CD81 CDC16 CDC27 CDC37 CDC40 CDC42BPA CDC42BPB CDC42BPG CDC73 CDK1 CDK12 CDK13 CDK2 CDK4 CDK5 CDK5RAP2 CDK9 CELF1 CEMIP CEP162 CEP170 CEP170B CEP55 CEP78 CES2 CFL1 CFL2 CGGBP1 CHAMP1 CHCHD2 CHD6 CHD8 CHLSN CHMP1A CHMP1B CHMP2A CHORDC1 CHTOP CKAP2L CLIC1 CLIC4 CLIP1 CLIP2 CLK3 CLN5 CLPX CLTB CLTC CLU CMC1 CMTR1 CNBP CNN2 CNN3 CNOT1 CNOT10 CNOT12 CNPY3 CNTRL COBLL1 COG2 COG8 COL12A1 COL1A1 COL1A2 COL3A1 COL4A1 COL4A2 COL5A2 COL6A1 COL6A2 COL8A1 COLGALT1 COP1 COPA COPB1 COPB2 COPE COPG1 COPS2 COPS3 COPS4 COPS6 COPS7A COQ3 COQ5 CORO1B CORO1C CPE CPLANE1 CPQ CPSF1 CPSF2 CPSF6 CRAT CREB1 CRNKL1 CRYZ CS CSDE1 CSE1L CSNK1E CSNK2A1 CSNK2A2 CSNK2A3 CSRP1 CSRP2 CST3 CSTB CTBP1 CTC1 CTCF CTNNA1 CTNNB1 CTNND1 CTR9 CTSA CTSB CTSD CTTN CTTNBP2NL CUL1 CUL2 CUL3 CUL4B CUL7 CWC25 CX3CL1 CXCL12 CXXC1 CYB5R3 CYFIP1 CYTH3 DAB2IP DAP3 DAPK3 DARS1 DAZAP1 DBN1 DBR1 DCAF1 DCAF10 DCAF13 DCLK1 DCTN1 DCTN2 DCTN3 DCTN4 DCTN5 DCUN1D4 DCUN1D5 DDA1 DDB1 DDX1 DDX17 DDX19A DDX20 DDX21 DDX24 DDX27 DDX28 DDX39B DDX3X DDX41 DDX47 DDX49 DDX50 DDX52 DDX54 DDX56 DDX59 DDX6 DECR1 DEK DENND2B DENND4C DERA DGCR8 DHX15 DHX29 DHX30 DHX36 DHX40 DHX57 DIAPH1 DIAPH2 DIAPH3 DIDO1 DIMT1 DIP2A DIS3 DIS3L2 DKC1 DLG1 DLG3 DLG5 DLST DMAP1 DMXL1 DNAAF10 DNAJA2 DNAJB1 DNAJB11 DNAJB4 DNAJC2 DNAJC3 DNAJC9 DNM1 DNM1L DNM2 DNMT1 DNPEP DOCK1 DOCK5 DOCK6 DOHH DPF2 DPP9 DPYSL2 DPYSL3 DRG1 DRG2 DSCC1 DSTN DYNC1H1 DYNC1LI1 DYNC1LI2 DYNLL1 DYNLL2 DYNLRB1 DYNLT1 DZIP1L ECH1 ECM1 ECPAS EDF1 EEA1 EED EEF1B2 EEF1E1 EEF1G EEF2 EEFSEC EFL1 EFTUD2 EGFR EGLN1 EHD1 EHD2 EHMT2 EIF1AD EIF1AX EIF2A EIF2AK2 EIF2AK4 EIF2D EIF2S1 EIF2S2 EIF2S3 EIF2S3B EIF3A EIF3B EIF3C EIF3CL EIF3D EIF3E EIF3F EIF3H EIF3J EIF3K EIF3L EIF4A1 EIF4A2 EIF4A3 EIF4E EIF4E2 EIF4G1 EIF4H EIF5 EIF5A EIF5AL1 EIF5B EIF6 ELAC2 ELAVL1 ELF2 ELL2 ELMO1 ELOA ELP1 ELP2 ELP3 ELP4 EMG1 EMILIN1 EMILIN2 ENDOD1 ENG ENO1 EP300 EP400 EPB41L2 EPHX1 EPM2AIP1 EPRS1 EPS8 ERAP1 ERBIN ERC1 ERCC3 ERCC6 ERP29 ESCO2 ESD ESF1 ETF1 EWSR1 EXOC1 EXOC2 EXOC3 EXOC4 EXOC8 EXOSC1 EXOSC3 EXOSC4 EXOSC9 EZH2 EZR FADS2 FAM107B FAM110C FAM111A FAM114A1 FAM120A FAM120B FAM120C FAM168A FAM193A FANCD2 FARP1 FARSA FARSB FASN FBL FBLN2 FBLN5 FBN1 FBXO10 FBXO11 FBXO28 FBXW8 FDPS FEM1C FERMT2 FGFR1 FIG4 FILIP1L FKBP11 FKBP15 FKBP3 FKBP4 FLCN FLII FLNA FLNB FLNC FLOT1 FLRT2 FMC1-LUC7L2 FMNL3 FN1 FNTA FOXK2 FOXP1 FOXP4 FRMD4B FRMD6 FSCN1 FTSJ3 FUBP1 FUS FYRD1 FZR1 G3BP1 G3BP2 G6PD GAA GADD45GIP1 GANAB GAPDH GAR1 GARS1 GART GATAD2A GATAD2B GCN1 GDI2 GEMIN5 GFPT1 GFPT2 GGNBP2 GID8 GIGYF2 GIT1 GKAP1 GLG1 GLMP GLS GLUD1 GLUD2 GLUL GLYR1 GM2A GMPPA GMPR GNA12 GNAS GNB2 GNL1 GNL2 GNL3 GNL3L GNS GOLGA4 GOSR2 GOT1 GOT2 GPATCH4 GPBP1 GPS2 GPX4 GRB14 GRB2 GREM1 GRK2 GRN GSK3B GSN GSPT1 GSTO1 GTF2B GTF2F2 GTF2H4 GTF2I GTF3C1 GTF3C5 GTPBP4 GULP1 GZF1 H1-1 H1-3 H1-5 H4C15 H4C16 H6PD HADHA HADHB HARS1 HCFC1 HDGF HDGFL2 HDLBP HEATR3 HEATR5B HECTD1 HECTD3 HELZ HELZ2 HERC2 HEXA HEXB HGS HK1 HMCES HMGB2 HMGCS1 HMMR HMOX1 HNRNPA0 HNRNPA1 HNRNPA2B1 HNRNPAB HNRNPC HNRNPCL1 HNRNPCL2 HNRNPCL3 HNRNPCL4 HNRNPD HNRNPF HNRNPH1 HNRNPK HNRNPL HNRNPLL HNRNPM HNRNPU HNRNPUL1 HNRNPUL2 HOMER3 HOOK3 HP1BP3 HPF1 HPRT1 HPS5 HPS6 HRAS HSD17B4 HSF1 HSP90AB1 HSP90B1 HSPA14 HSPA1A HSPA1B HSPA2 HSPA5 HSPA9 HSPB1 HSPB8 HSPH1 HUWE1 HYOU1 IARS1 IBTK IDH1 IDH2 IDH3G IDI1 IFI16 IFIT1B IFIT3 IFNAR2 IFRD1 IFT122 IGF1 IGF2BP1 IGF2BP2 IGF2BP3 IK IL33 ILF2 ILF3 ILK ILKAP IMP3 IMPACT IMPDH2 INO80 INPPL1 INTS1 INTS13 INTS2 INTS3 INTS5 INTS6 INTS8 INTS9 IPO4 IQGAP1 IQSEC1 IRF2BP2 ISCA1 IST1 ISY1 ISY1-RAB43 ITGAV ITGB1 ITM2B ITM2C IVNS1ABP IWS1 JADE2 JMJD1C JOSD1 JUP KALRN KANK2 KARS1 KAT14 KAT2A KAT2B KAT5 KAT7 KAT8 KCTD10 KDM1A KDM3A KDM4B KDM5C KDM6B KHSRP KIAA0930 KIAA1143 KIF18B KIF1C KIF20A KIF21A KIF2A KIF2C KIF3A KIF3B KIF4A KIF5B KIFC1 KIRREL1 KLF13 KLF3 KLHL22 KLHL9 KMT2B KMT2D KMT2E KNOP1 KPNA2 KPNA6 KPNB1 KRR1 KRT8 KSR1 LAMA4 LAMA5 LAMB1 LAMB2 LARP1 LARP4B LARS1 LAS1L LASP1 LATS2 LBP LDB1 LENG1 LGALS1 LGALS13 LGALS14 LGALS16 LGALS3BP LIMA1 LIPA LLGL1 LLGL2 LLPH LMAN2 LMNA LMO4 LOC102724594 LOC127814297 LONP1 LOX LOXL2 LOXL3 LOXL4 LRRC47 LRRFIP1 LRRK1 LRRK2 LRRN4 LSG1 LSM14A LSM14B LTBP1 LTBP3 LTV1 LUC7L LUC7L2 LUZP1 LZTR1 LZTS2 MAD2L1 MAEA MAGED1 MAN2A1 MAN2B1 MAP1A MAP1B MAP1S MAP2K1 MAP2K7 MAP4 MAP4K3 MAP4K5 MAP7D1 MAPK1 MAPK3 MAPK7 MAPRE1 MARCHF5 MARCKS MARCKSL1 MARK1 MARS1 MAST4 MAT2A MATN2 MATR3 MBD2 MBD3 MCM2 MCM3 MCM3AP MCM4 MCM5 MCM6 MCM7 MCRIP1 MCTS1 MDH1 MDH2 ME1 MECP2 MED1 MED12 MED13 MED15 MED17 MED24 MED27 MED6 MEF2D MEN1 MEPCE METAP1 METAP2 METTL13 METTL16 MFGE8 MGMT MGP MIB1 MICAL2 MID1 MINK1 MIOS MITD1 MKI67 MKLN1 MKRN2 MLH1 MLKL MLST8 MMP13 MMP14 MNAT1 MOB1A MON2 MORC2 MORF4L1 MORF4L2 MOV10 MPDZ MPP2 MPRIP MRAS MRC2 MRE11 MRPL10 MRPL11 MRPL15 MRPL20 MRPL28 MRPL32 MRPL37 MRPL39 MRPL4 MRPL41 MRPL45 MRPL46 MRPL51 MRPL53 MRPL57 MRPL58 MRPS21 MRPS26 MRPS27 MRPS30 MRPS7 MRTFA MSH2 MSH6 MSI2 MSL2 MSLN MSN MT1H MT1HL1 MT1X MTA1 MTA2 MTA3 MTDH MTHFD1 MTHFD1L MTMR1 MTMR10 MTMR6 MTMR9 MTOR MTREX MXI1 MYBBP1A MYCBP2 MYH10 MYH9 MYL12B MYL6 MYNN MYO10 MYO18A MYO1C MYO1D MYO1E MYO5A MYO7A MYOF NAA10 NAA30 NAA35 NAA50 NACA NAGA NAP1L1 NAPA NARS1 NAT10 NAV1 NBN NBR1 NCBP1 NCK1 NCKAP1 NCKAP5L NCOR2 NDOR1 NDRG3 NDUFB7 NDUFV1 NECAP2 NEDD1 NEDD4 NEK1 NEK6 NEMF NF1 NFIB NFIX NFX1 NHERF1 NIBAN2 NID1 NID2 NIFK NIPBL NISCH NIT1 NKAP NLN NMD3 NMT1 NMT2 NOB1 NOC3L NOL11 NOL6 NOLC1 NOM1 NONO NOP10 NOP16 NOP53 NOP56 NOP58 NOP9 NOPCHAP1 NOSIP NPC2 NPEPPS NPL NPLOC4 NPM1 NR2F2 NRF1 NSD2 NSD3 NSFL1C NSMCE2 NSUN2 NSUN5 NSUN6 NUCB1 NUCLEOLIN NUDCD2 NUDT16 NUFIP2 NUMA1 NUMB NUMBL NUP107 NUP133 NUP155 NUP188 NUP214 NUP35 NUP37 NUP50 NUP93 NVL NXF1 OAT OGDH OGT OLFML2B ORC4 ORC5 OSBP OSTF1 OTUD4 OTUD6B OTUD7B OXCT1 OXSR1 P3H1 P3H4 P4HA1 P4HA2 P4HB PA2G4 PABPN1 PACS2 PACSIN2 PAF1 PAFAH1B1 PAIP1 PAK1IP1 PAK2 PAK4 PALLD PALS1 PALS2 PAMR1 PAPOLA PAPOLG PAPSS1 PAPSS2 PARP12 PARP3 PARP4 PARP9 PARVA PATL1 PBDC1 PBRM1 PBX1 PCBP1 PCBP2 PCCA PCID2 PCK2 PCLAF PCM1 PCNA PCOLCE PCYT1A PDAP1 PDCD11 PDCD4 PDCD6 PDCL3 PDE4DIP PDHA1 PDHB PDIA3 PDIA5 PDLIM1 PDLIM2 PDLIM5 PDLIM7 PDS5B PDXK PDZRN3 PEAK1 PEG3 PELO PELP1 PES1 PFDN6 PFKM PFN1 PGK1 PGRMC1 PHB1 PHF1 PHF20L1 PHF23 PHF6 PHF8 PHGDH PHLDA1 PHLDA3 PHLDB1 PHLDB2 PI4KB PIK3C3 PIK3R1 PIK3R4 PIKFYVE PIMREG PIP4K2C PITPNA PKHD1L1 PKM PKN1 PKN2 PLA2G4A PLA2G6 PLAA PLAT PLAU PLBD2 PLCD3 PLCE1 PLCG1 PLD2 PLD3 PLEC PLEKHG3 PLEKHG5 PLEKHO2 PLK1 PLOD1 PLOD2 PLOD3 PLPBP PLRG1 PLS3 PLSCR3 PLXNB2 PML PMPCB POGLUT1 POGLUT2 POLA1 POLB POLD1 POLDIP3 POLK POLR1A POLR1B POLR1E POLR1F POLR1G POLR1H POLR2A POLR2B POLR2E POLR2G POLR2L POLR3B POLR3C POLRMT POP5 PPAN PPAN-P2RY11 PPFIBP1 PPIA PPIB PPIC PPID PPIG PPIL2 PPIL4 PPM1G PPP1CA PPP1CB PPP1R10 PPP1R12A PPP1R12B PPP1R21 PPP2CA PPP2R1A PPP2R2A PPP2R5B PQBP1 PRC1 PRDM5 PRDX1 PREB PREP PRIM1 PRKAA1 PRKACB PRKAG1 PRKAR1A PRKCI PRKD2 PRKRA PRMT3 PRPF18 PRPF19 PRPF3 PRPF38B PRPF4 PRPF6 PRPF8 PRPS1 PRPS2 PRRC2A PRRC2B PRRC2C PRSS23 PSAP PSAT1 PSIP1 PSMA1 PSMA3 PSMA4 PSMA5 PSMB1 PSMB10 PSMB4 PSMB5 PSMB6 PSMB7 PSMC1 PSMC2 PSMC3 PSMC4 PSMC5 PSMC6 PSMD1 PSMD11 PSMD12 PSMD2 PSMD3 PSMD4 PSMD5 PSMD6 PSMD7 PSMD8 PSME1 PSME2 PSME4 PSRC1 PTGES3 PTGES3L-AARSD1 PTGFRN PTGIS PTGR1 PTGS1 PTPN11 PTPN12 PTPN14 PTPN23 PTPN9 PUF60 PUM1 PUM2 PURA PUS7L PWP1 PWWP3B PXDN PYCR3 PYGB PYHIN1 QARS1 QKI RAB10 RAB21 RAB22A RAB3GAP1 RAB5B RAB5C RAB7A RAB8A RAB9A RABAC1 RABGEF1 RACGAP1 RACK1 RAD21 RAE1 RAF1 RAI1 RAI14 RALY RAN RANBP1 RANBP2 RANBP9 RANGAP1 RAP1B RARS1 RASA3 RASL11A RBBP4 RBBP7 RBBP8 RBFA RBL2 RBM10 RBM12 RBM14 RBM18 RBM19 RBM25 RBM26 RBM27 RBM28 RBM3 RBM33 RBM39 RBM4 RBM42 RBM45 RBM47 RBM5 RBM7 RBMS1 RBMS2 RBMS3 RBMXL1 RBPJ RBPMS RBSN RCBTB2 RCC2 RCL1 RCOR1 RECQL REEP3 RELA RESF1 REST REX1BD REXO1 REXO4 RFC2 RFC3 RFC5 RFWD3 RFX5 RGS3 RHOB RHOQ RICTOR RIN1 RING1 RIOK1 RIOK2 RIOK3 RIOX2 RIPK1 RIPOR1 RMC1 RNASEH2A RNASET2 RNF169 RNF20 RNF213 RNF216 RNF40 RNGTT RNH1 RNMT RO60 ROCK1 RPA1 RPAP3 RPF1 RPGRIP1L RPIA RPL12 RPL13 RPL14 RPL18 RPL19 RPL22L1 RPL23 RPL23A RPL24 RPL27 RPL27A RPL28 RPL30 RPL32 RPL36A RPL37A RPL38 RPL4 RPL6 RPL7 RPL7A RPL7L1 RPL8 RPLP1 RPLP2 RPP30 RPRD1A RPRD1B RPRD2 RPS10 RPS13 RPS14 RPS16 RPS18 RPS19 RPS21 RPS25 RPS27A RPS27L RPS3 RPS3A RPS6 RPS6KA3 RPS6KA4 RPS7 RPS8 RPS9 RPSA RPSA2 RPUSD4 RRAGA RRBP1 RRM1 RRP1 RRP12 RRP1B RSL1D1 RTCA RTCB RTN3 RTN4 RTRAF RUBCN RUVBL1 RWDD1 RWDD4 S100A13 SACK1D SAFB SAMHD1 SAP130 SAP30 SARNP SARS1 SART1 SBDS SBF1 SCAF8 SCAMP1 SCEL SCFD1 SCP2 SCYL3 SDC4 SDHA SEC16A SEC23A SEC31A SEC62 SEMA3C SEMA3D SENP3 SEPTIN11 SEPTIN2 SEPTIN9 SERBP1 SERPINB1 SERPINH1 SETD3 SETSIP SF1 SF3A1 SF3B3 SFPQ SFRP1 SFSWAP SGSM2 SGTA SH3BP1 SH3BP5 SH3GLB1 SH3GLB2 SH3KBP1 SH3PXD2A SH3PXD2B SHMT1 SHMT2 SHROOM2 SIN3A SIN3B SIPA1L3 SIRT7 SLAIN2 SLC25A4 SLC38A2 SLC3A2 SLIT2 SLIT3 SLK SLTM SLX9 SMAD1 SMAD3 SMAP1 SMARCA4 SMARCA5 SMARCAD1 SMARCAL1 SMARCB1 SMARCC1 SMARCC2 SMARCD1 SMARCD2 SMARCE1 SMC1A SMC2 SMC3 SMC4 SMC5 SMC6 SMCHD1 SMCR8 SMG1 SMG7 SMG8 SMNDC1 SMTN SMU1 SNAI1 SNAPC1 SND1 SNF8 SNRNP200 SNRNP40 SNRNP70 SNRPB SNRPD2 SNRPD3 SNRPG SNTB2 SNU13 SNX2 SNX4 SNX5 SNX6 SNX9 SOD3 SON SOS1 SP1 SPAG5 SPAG9 SPATS2 SPDL1 SPECC1L SPG11 SPICE1 SPIN1 SPTAN1 SPTBN1 SPTY2D1 SQOR SQSTM1 SRGAP1 SRP14 SRP54 SRP68 SRP9 SRPK1 SRRM2 SRRT SRSF1 SRSF3 SRSF5 SRSF6 SS18 SSB SSC5D SSRP1 ST13 STAG2 STAT3 STAT5A STAU1 STEEP1 STIP1 STK10 STK17B STK24 STK38 STRAP STRBP STRN3 STUB1 STX5 STXBP1 SUCLG1 SUCLG2 SUGP1 SUGT1 SUMO4 SUPT5H SUPT6H SURF6 SUZ12 SVEP1 SVIL SWAP70 SYNCRIP SYNE2 SYNPO TACC1 TADA1 TADA2A TADA3 TAF1 TAF1A TAF1L TAF9 TAGLN TAGLN2 TANC1 TAOK1 TARDBP TARS1 TAX1BP1 TBC1D15 TBC1D2B TBC1D5 TBL1X TBL1Y TBP TCAF1 TCEA1 TCEA3 TCEANC2 TCERG1 TCF12 TCF25 TCOF1 TCP1 TDG TEAD3 TECR TEP1 TERF2 TERF2IP TEX10 TFDP1 TFIP11 TGFB1 TGFB2 TGFBR2 THAP11 THBS2 THBS3 THOC2 THOC3 THRAP3 THUMPD3 THYN1 TIAL1 TIMM13 TIMM8A TIMP1 TIMP3 TJP1 TKT TLE6 TLK1 TLN1 TMEM176B TMOD3 TNC TNKS TNPO1 TNPO3 TNRC6A TNRC6B TNS2 TNS3 TOLLIP TOMM34 TOP1 TOP2A TOP2B TOP3B TOPBP1 TOR1AIP2 TOX4 TP53 TPD52L2 TPGS1 TPI1 TPM1 TPM4 TPP2 TPR TPRN TPTEP2-CSNK1E TPX2 TRAPPC11 TRAPPC12 TRAPPC9 TRIM2 TRIM24 TRIM25 TRIM26 TRIM28 TRIM3 TRIM32 TRIM41 TRIM8 TRIO TRIP10 TRIP12 TRIP4 TRIP6 TRMT112 TRMT2A TRMT6 TRUB1 TSC1 TSEN34 TSLIG3B TSNAX TSPYL1 TSR1 TTC21B TTC9C TUBA1B TUBA1C TUBB TUBB2B TUBB4B TUBB6 TUBG1 TUBGCP2 TUBGCP3 TUFM TUFT1 TULP3 TULP4 TUT4 TWF1 TWF2 TXLNA TXNDC9 TXNL1 TXNL4A U2AF1 U2AF2 U2SURP UAP1L1 UBA1 UBA3 UBAP2 UBAP2L UBE2H UBE2O UBE2S UBE2V2 UBL4A UBN1 UBQLN1 UBR2 UBR4 UBXN2B UCHL5 UFD1 UGDH UGGT1 UNC45A UPF1 UQCRC2 URI1 USF2 USO1 USP10 USP14 USP15 USP39 USP8 UTP18 UTP23 UTP3 UTP4 UVRAG VARS1 VAT1 VCAM1 VCL VCP VEGFD VGLL4 VIM VIRMA VPS11 VPS13A VPS13C VPS26A VPS29 VPS33A VPS33B VPS35 VPS35L VPS36 VPS39 VPS41 VPS51 VPS52 VPS53 VPS8 VRK1 VWA5A WAC WAPL WARS1 WASHC1 WASHC2A WASHC2C WASHC4 WASHC5 WASL WBP4 WDR1 WDR19 WDR26 WDR3 WDR33 WDR35 WDR37 WDR45B WDR46 WDR48 WDR5 WDR55 WDR7 WDR74 WDR82 WDTC1 WIPF2 WNK1 WRN WTAP WWP2 XAB2 XDH XPC XPNPEP1 XPO1 XRCC1 XRCC5 XRN2 YARS2 YBX1 YBX3 YEATS2 YPEL5 YTHDC2 YTHDF2 YTHDF3 YWHAB YWHAG YWHAH YWHAZ YY1 ZBED6 ZBTB14 ZBTB6 ZBTB7A ZC2HC1A ZC3H11A ZC3H11B ZC3H15 ZC3H3 ZC3HAV1 ZCCHC24 ZCCHC8 ZFAND2B ZFAND5 ZFP36L1 ZFP36L2 ZFP57 ZFP62 ZFP91 ZFPM1 ZFPM2 ZFR ZFY ZFYVE26 ZGPAT ZHX2 ZMYM2 ZNF207 ZNF280C ZNF292 ZNF385A ZNF512 ZNF516 ZNF574 ZNF593 ZNF598 ZNF622 ZNF638 ZNF706 ZNF771 ZNF800 ZNF830 ZNFX1 ZNRD2 ZNRF1 ZRANB2 ZRSR2 ZSWIM8 ZWINT ZYX ZZEF1
